Paper: PMC7271411
Gene lists read by software from the paper's tables and supplementary files (Rummagene). Names were converted to human gene symbols, whatever the organism studied; row order is not kept.

Column: 40478_2020_951_MOESM5_ESM.xlsx-OX_PHOS_GSEA_Detail-GENE_SYMBOL
Caption: sets with a nominal p value (npv) and false discovery rate (FDR) of < 0.0**5**  Additional file 5: Supplementary Excel File 1. This file contains details for the full list of genes and corresponding enrichment scores for the genes comprising the OX_PHOS and MYC_V1 gene sets used in the gene set enrichment analysis
Genes (183): NDUFV2, OGDH, SLC25A12, MFN2, NDUFA1, NDUFB1, ETFDH, CYB5R3, SLC25A20, OPA1, NDUFB3, SLC25A3, DLD, COX7C, NDUFAB1, ALDH6A1, ACO2, TCIRG1, NDUFA6, CYCS, CPT1A, OXA1L, GPX4, ATP6AP1, UQCRFS1, MTX2, FDX1, HSPA9, TIMM9, ISCA1, ACADVL, MPC1, ACAA1, HADHA, POLR2F, IMMT, BAX, IDH2, NDUFS2, COX7A2, PDHA1, ACAT1, TIMM17A, SLC25A11, PMPCA, COX5B, ACADSB, UQCR10, SLC25A5, ECI1, COX6A1, NQO2, MRPS11, PDHX, BDH2, ATP6V1F, ATP6V1E1, ACAA2, MRPS30, NDUFA2, ETFB, DLAT, TIMM50, TIMM10, ECHS1, PDHB, IDH3G, SDHD, CASP7, RHOT2, MRPL15, NDUFA9, ATP6V1H, NDUFS6, RETSAT, MRPL34, IDH1, SDHB, ATP6V1C1, NDUFC2, ATP6V0C, ABCB7, POR, HSD17B10, ETFA, FH, MRPL35, NDUFA3, MRPS15, ATP6V0E1, GRPEL1, COX4I1, NDUFB8, BCKDHA, MDH1, COX6C, COXFA4, MRPL11, GPI, SUCLA2, OAT, PHYH, TIMM8B, MGST3, SURF1, HTRA2, HADHB, NDUFA8, MRPS22, TOMM22, UQCRC1, AFG3L2, PHB2, COX6B1, IDH3B, NDUFB7, SUCLG1, GLUD1, ECH1, NDUFA7, PDP1, COX7B, NDUFB2, NDUFB6, IDH3A, ATP6V1D, MDH2, MTRF1, SLC25A6, AIFM1, COX11, UQCRB, VDAC1, NDUFB4, UQCRC2, MAOB, PRDX3, ALAS1, FXN, GOT2, DLST, NDUFS4, NNT, COX17, ATP6V1G1, UQCRH, ATP1B1, NDUFC1, COX5A, NDUFS1, NDUFV1, CYC1, NDUFB5, TIMM13, DECR1, LDHA, HCCS, SLC25A4, COX8A, SDHA, ACADM, RHOT1, NDUFA5, UQCRQ, CS, LRPPRC, NDUFS3, SUPV3L1, MRPS12, VDAC3, COX15, NDUFS7, LDHB, MTRR, CYB5A, COX7A2L, ISCU, VDAC2, COX10, NDUFS8, UQCR11, PDK4, ATP6V0B

Column: 40478_2020_951_MOESM5_ESM.xlsx-MYC_TARGETS-V1_GSEA_Detail-GENE_SYMBOL
Genes (193): CYC1, MCM7, CCNA2, APEX1, EIF4G2, PA2G4, TFDP1, XPOT, PRPS2, XPO1, CSTF2, NOP56, SRSF1, HSPE1, SF3A1, YWHAE, LSM2, CLNS1A, PSMC6, ORC2, EEF1B2, ACP1, G3BP1, SYNCRIP, RPS10, PSMD7, NCBP2, SRPK1, MCM2, SMARCC1, LDHA, PHB1, CTPS1, NOLC1, CDC45, EIF4A1, NAP1L1, PRDX3, PRPF31, TUFM, GSPT1, EIF2S2, DDX21, NME1, GOT2, DHX15, RRM1, NDUFAB1, CDK4, CCT4, VDAC3, SRSF2, RPL34, SNRPA1, CBX3, SERBP1, VBP1, HNRNPU, PCBP1, PTGES3, SRSF7, HDDC2, TCP1, PSMD3, RUVBL2, SLC25A3, PABPC4, PSMB2, GLO1, U2AF1, CCT3, RPL6, SNRPD1, PSMD8, RPS6, HDGF, PABPC1, RPLP0, NCBP1, EIF2S1, RFC4, ABCE1, PSMA6, HSPD1, KPNB1, PRDX4, EIF3B, MRPS18B, AP3S1, ODC1, TARDBP, HDAC2, STARD7, RPS5, PWP1, HNRNPD, NPM1, HNRNPA2B1, ERH, EIF1AX, EIF4E, CDC20, CCT7, EXOSC7, FBL, PGK1, ILF2, NOP16, C1QBP, SET, XRCC6, PHB2, HNRNPC, UBE2L3, EIF3D, COX5A, SNRPB2, CCT2, ETF1, UBA2, SSB, CDK2, SSBP1, PSMA1, MYC, PSMA4, RPL18, CAD, PSMA7, HPRT1, EIF4H, SNRPD2, SNRPG, PSMD1, CUL1, RAN, IFRD1, MCM6, CNBP, SF3B3, RAD23B, PSMD14, KPNA2, MCM4, SNRPA, UBE2E1, MAD2L1, DEK, PPIA, VDAC1, SRSF3, AIMP2, IMPDH2, RPS3, LSM7, PPM1G, HNRNPA3, HSP90AB1, PCNA, FAM120A, POLD2, CANX, COPS5, RPS2, SRM, MRPL9, YWHAQ, RSL1D1, TRA2B, HNRNPR, DUT, PSMC4, RPL22, TRIM28, PSMA2, DDX18, RANBP1, CCT5, USP1, GNL3, EIF3J, MCM5, MRPL23, RPL14, TYMS, PSMB3, BUB3, RRP9, HNRNPA1, RNPS1, TXNL4A, SNRPD3, NHP2
